Paper: PMC9624328
Gene lists read by software from the paper's tables and supplementary files (Rummagene). Names were converted to human gene symbols, whatever the organism studied; row order is not kept.

Column: biomimetics-07-00154.nxml--Genes
Caption: 2× SybrGreen qPCR Master Mix (CellSafe, Yongin, Korea). The primer sequences are listed in **Table 1**  Primers used in this studyPCNAKI67MCM2Cyclin D1Cyclin B1Cyclin E1CDK1CDK2CDK4CDK6KRT5KRT14KRT6KRT17c-fosc-junFra-1Elk1FGF2EGFTGFCTGFVEGFCOL1A1GAPDH
Genes (16): CCN2, CDK1, CDK2, CDK4, CDK6, COL1A1, EGF, FGF2, GAPDH, KRT14, KRT17, KRT5, KRT72, MCM2, PCNA, VEGFA
